Paper: PMC7714198
Source: Rummagene, which extracts columns of genes from supplementary tables. Genes are given as human symbols even where the study used another organism, and not in the table's order.

Column: pone.0243072.s001.xlsx-Sheet1-Subject
Caption: Data file.The study raw data.(XLSX)  Click here for additional data file
Genes (15): RPS26, RPS25, RPS23, RPS20, RPS13, RPS19, RPS27, RPS24, RPS17, RPS29, RPS16, RPS15, RPS21, RPS18, RPS28
